Gene lists read by software from the paper's tables and supplementary files (Rummagene). Names were converted to human gene symbols, whatever the organism studied; row order is not kept.

Genes (5): ATP6V0B, ATP6V1C1, ATP6V1E1, TIMM9, UQCRH
Column: DM2022-3594901.nxml--Gene_name
Caption: + 0.2387 × expression level of TIMM9 + 0.2341 × expression level of UQCRH (**Table 1**)  Five OXPHOS-associated genes model in the TCGA cohort constructed by LASSOHazard ratioATP6V0BATP6V1C1ATP6V1E1TIMM9UQCRH

Paper: PMC9467772
